Source: Rummagene, which extracts columns of genes from supplementary tables. Genes are given as human symbols even where the study used another organism, and not in the table's order.

Genes (8): RPL21 RPL22 RPL23 RPL24 RPL26 RPL27 RPL28 RPL29
Column: ic5c01231.nxml-1-L2_ligand

Paper: PMC12308816
